Source: Rummagene, which extracts columns of genes from supplementary tables. Genes are given as human symbols even where the study used another organism, and not in the table's order.

Genes (5): AKR1C1, AKR1C2, AKR1C3, AKR1C4, AKR1D1
Column: v1.xml-Table_1-Enzyme; v1.xml-Table_5-Gene

Paper: PMC3870468
